Source: Rummagene, which extracts columns of genes from supplementary tables. Genes are given as human symbols even where the study used another organism, and not in the table's order.

Genes (36): TTR, CNGA4, RPE65, ADAMTSL4, GUCA1B, PCP2, PDE6D, CRYAA, OPN1LW, RPGRIP1, GNGT1, SAG, RDH11, GNAT2, ARR3, PPEF2, CDS2, PLCB4, GNAT1, PDC, GUCA1A, RDH12, SLC4A7, LUM, OPN4, RHO, ASIC2, RS1, CYP27B1, AIPL1, RRH, CNGA2, OPN1SW, GNB1, PRPH2, RGR
Column: peerj-05-3145-s001.docx-0-Gene_name; peerj-05-3145-s003.xlsx-Sheet1-Selected_candidate_vision_genes_species_and_orthologous_identification_of_the_sequences_that_were_used_in_evolutionary_analysis
Caption: to 36 genes. These were the genes that were ultimately used in the analysis (**File S1**)  Candidate vision genes in mammals and their actual/possible role in vision  Click here for additional data file

Paper: PMC5385128
